Paper: PMC5899436
Source: Rummagene, which extracts columns of genes from supplementary tables. Genes are given as human symbols even where the study used another organism, and not in the table's order.

Column: pnas.201714573.nxml--Official_symbol
Caption: TDP43 to identify the TDP43-associated proteins in MDA-MB231 cells (Fig. S3A). As shown in **Table 1**  Abundant cellular proteins interacting with TDP43 as identified by MSHNRNPA1*HIST1H1CSRSF1*TAGLN2BANF1SRSF3*SRSF7*MCUMTRF1RAI14
Genes (10): BANF1, H1-2, HNRNPA1, MCU, MTRF1, RAI14, SRSF1, SRSF3, SRSF7, TAGLN2

Column: pnas.1714573115.sd03.xlsx-Sheet2-Unnamed_1
Genes (33): ADD3, ADGRF5, CD46, ELMOD3, FAM193B, GOLGA4, GOLM2, KIF13A, MARK3, MBNL1, MFF, NAV2, NIN, NUMB, OGFOD3, ORMDL1, PUM2, RBM41, RHOT1, RPS24, RREB1, SBF1, SEC31A, SLAIN2, SNX21, SRPK2, STX2, SUV39H2, TRA2A, VPS29, WDFY3, ZMIZ1, ZNF207

Column: pnas.1714573115.sd02.xlsx-Sheet1-Supplementary_Data_2_related_to_Figure_1_-Overlap_of_TNBC_specific_ES_events_and_gene_associated_ES_events
Genes (56): CELF1, CPSF6, CPSF7, CWC22, ELAVL1, EWSR1, FUBP1, FUS, HNRNPA0, HNRNPA1, HNRNPA1L2, HNRNPA2B1, HNRNPA3, HNRNPC, HNRNPD, HNRNPDL, HNRNPH1, HNRNPH3, HNRNPK, HNRNPL, HNRNPLL, HNRNPM, HNRNPR, HNRNPU, KHDRBS1, KHSRP, LUC7L2, LUC7L3, PRPF38B, PTBP1, RBM12, RBM14, RBM15, RBM22, RBM25, RBM33, RBM39, RBM45, RBM4B, RBMX, SART3, SCAF4, SF1, SFPQ, SFSWAP, SNRNP200, SRRM1, SRRM2, SRSF1, SRSF10, SRSF2, SRSF3, SRSF7, TRA2B, U2AF1, U2AF2
